Paper: PMC9280193
Gene lists read by software from the paper's tables and supplementary files (Rummagene). Names were converted to human gene symbols, whatever the organism studied; row order is not kept.

Column: JEM_20220201_TableS2.xlsx-Sheet1-Unnamed_3
Caption: 48 showed a decrease and 45 an increase in phosphorylation (Fig. 2 G and **Table S2**)  shows a list of those phosphopeptides in the α-IgM–stimulated B cells that were significantly affected by DARA pretreatment  Click here for additional data file
Genes (93): ADAR, AMPD2, ARFGEF1, ARHGAP30, BASP1, BIN1, BIN2, BOD1L1, BORCS6, CD37, CDKN2AIP, CENPB, CEP170, CTR9, CTTN, CXCR4, DBNL, DMAP1, DOCK10, DOCK8, EPB41L2, FNBP1, GBF1, GEMIN5, GPSM3, GSK3A, GTF2F1, HARS1, HEXIM2, HIRIP3, HNRNPUL1, HSPA1A, IRF2BPL, IRF3, IWS1, KCNAB2, KPNA4, LRRFIP1, MACROH2A1, MEPCE, MFF, MKI67, MRPS27, MSH6, MTA1, MTM1, MYCBP2, NOP2, PCYT1A, PHF3, PICALM, PLCL2, PPP1R9B, PREX1, PRR12, PRRC2C, PWP1, RAB11FIP1, RAB7A, RASA3, RBM15, RFX7, RGL2, RRP9, SAXO6, SNRNP200, SNX29, SP140, SPECC1, SRRM2, STAG2, SUN2, SYTL4, SZT2, TBCB, TC2N, TLN1, TMEM40, TOR1AIP1, TRAPPC9, UIMC1, USP9X, UVRAG, VSIR, WAPL, WDR33, WDR59, WIPF1, WRNIP1, ZC3H18, ZNF276, ZNF687, ZYX

Column: JEM_20220201_TableS1.xlsx-Sheet1-Table_S1_Proteins_in_the_signaling_pathway_downstream_of_the_BCR
Caption: for the phosphorylation status of proteins in the signaling pathway downstream of the BCR (**Table S1**)  shows a list of the proteins that are present downstream the BCR signaling pathway, including name of the protein and protein ID  Click here for additional data file
Genes (34): AKT1, AKT2, AKT3, ATF2, BCAR1, BCL10, BCL6, BLK, BLNK, BRAF, BTK, CALM1, CALM2, CALM3, CAMK2A, CARD11, CBL, CD19, CD22, CD38, CD72, CD79A, CD79B, CD81, CDC42, CHP1, CHP2, CHUK, CR2, CREB1, CRK, CRKL, DAPP1, PTPRC

Column: JEM_20220201_TableS1.xlsx-Sheet1-Unnamed_4
Genes (34): E2F3, ELK1, ETS1, FCGR2B, FOS, FOXO1, FYN, GAB1, GAB2, GRB2, GSK3A, GSK3B, GTF2I, HCLS1, HRAS, IFITM1, IKBKB, IKBKG, ILF2, INPP5D, IRF4, JUN, KRAS, LAT2, LCK, LILRB3, LYN, MALT1, MAP2K1, MAP2K2, MAP2K6, MAP3K7, MAP4K1, MAX

Column: JEM_20220201_TableS1.xlsx-Sheet1-Unnamed_8
Genes (33): MAPK1, MAPK14, MAPK3, MAPK4, MAPK8, MAPK9, MEF2C, MEF2D, MS4A1, MYC, NCK1, NFAT5, NFATC1, NFATC2, NFATC3, NFATC4, NFKB1, NFKBIA, NFKBIB, NFKBIE, NRAS, PDPK1, PIK3AP1, PIK3CA, PIK3CB, PIK3CD, PIK3CG, PIK3R1, PIK3R2, PIK3R3, PIK3R5, PIP5K1A, PIP5K1B

Column: JEM_20220201_TableS1.xlsx-Sheet1-Unnamed_12
Genes (33): PIP5K1C, PLCG1, PLCG2, PPP3CA, PPP3CB, PPP3CC, PPP3R1, PPP3R2, PRKCA, PRKCB, PRKCD, PTEN, PTPN11, PTPN18, PTPN6, RAC1, RAC2, RAC3, RAF1, RAPGEF1, RASGRP3, REL, RELA, RPS6KA1, SH3BP2, SHC1, SOS1, SOS2, SYK, TEC, VAV1, VAV2, VAV3

Column: JEM_20220201_TableS3.xlsx-Supplementary_Table_enrichment-Unnamed_8
Caption: membrane–bounded cell projection, cortical cytoskeleton, endocytic vesicle, spliceosome, and chromosome (Fig. 2 H and **Table S3**)  shows the GO enrichment analysis of all significantly changed phosphopeptides identified in Table S2  Click here for additional data file
Genes (16): BOD1L1, CTR9, CTTN, DOCK10, GBF1, GEMIN5, GSK3A, HEXIM2, HSPA1A, PPP1R9B, SNRNP200, SUN2, TLN1, USP9X, UVRAG, WDR59

Column: JEM_20220201_TableS3.xlsx-Supplementary_Table_enrichment-Unnamed_9
Genes (27): ARFGEF1, BASP1, BIN1, BIN2, BOD1L1, CTTN, DOCK10, EPB41L2, FNBP1, GBF1, GEMIN5, HSPA1A, IWS1, LRRFIP1, MEPCE, PPP1R9B, PREX1, SNRNP200, SPECC1, STAG2, SZT2, TLN1, TOR1AIP1, TRAPPC9, WIPF1, WRNIP1, ZYX

Column: JEM_20220201_TableS3.xlsx-Supplementary_Table_enrichment-Unnamed_10
Genes (21): ADAR, ARFGEF1, BOD1L1, CENPB, DBNL, EPB41L2, GSK3A, IRF2BPL, MEPCE, MTA1, MTM1, PICALM, PPP1R9B, PREX1, PWP1, RAB7A, RASA3, STAG2, TLN1, WAPL, WIPF1

Column: JEM_20220201_TableS3.xlsx-Supplementary_Table_enrichment-Unnamed_11
Genes (21): ARFGEF1, ARHGAP30, CENPB, CEP170, DBNL, DMAP1, DOCK8, FNBP1, GSK3A, HSPA1A, KPNA4, MACROH2A1, MEPCE, MTA1, PICALM, PPP1R9B, RAB11FIP1, RBM15, SNX29, STAG2, WIPF1

Column: JEM_20220201_TableS3.xlsx-Supplementary_Table_enrichment-Unnamed_12
Genes (15): ARFGEF1, BASP1, BIN1, CENPB, DBNL, DMAP1, EPB41L2, MACROH2A1, MFF, MYCBP2, PICALM, RAB11FIP1, RGL2, WAPL, WIPF1

Column: JEM_20220201_TableS3.xlsx-Supplementary_Table_enrichment-Unnamed_13
Genes (9): ARFGEF1, BIN1, DBNL, MACROH2A1, MEPCE, NOP2, PICALM, UVRAG, WAPL

Column: JEM_20220201_TableS3.xlsx-Supplementary_Table_enrichment-Unnamed_14
Genes (5): BIN1, GSK3A, MYCBP2, WAPL, ZNF276
